Gene lists read by software from the paper's tables and supplementary files (Rummagene). Names were converted to human gene symbols, whatever the organism studied; row order is not kept.

Genes (9): AFF3, NOVA1, PROX1, FRMD5, SOX11, ANLN, EZH2, RUNX1, E2F3
Column: 10528_2023_10656_MOESM1_ESM.docx-5-mRNA

Genes (7): SOX11, FRMD5, ANLN, E2F3, AFF3, EZH2, NOVA1
Column: 10528_2023_10656_MOESM1_ESM.docx-7-mRNA

Paper: PMC11604743
